Paper: PMC12248808
Source: Rummagene, which extracts columns of genes from supplementary tables. Genes are given as human symbols even where the study used another organism, and not in the table's order.

Column: animals-15-01989.nxml-Table_1-Gene_Symbol
Genes (5): ETNPPL, PTMS, PDXP, FASN, QPRT
